Paper: PMC11315388
Gene lists read by software from the paper's tables and supplementary files (Rummagene). Names were converted to human gene symbols, whatever the organism studied; row order is not kept.

Column: aging-16-206024-s002.docx-0-Gene
Genes (9): CLDN3 CXCR4 EPCAM JUP MUC1 PRAME RACGAP1 SORT1 UBE2C
